Paper: PMC10897411
Gene lists read by software from the paper's tables and supplementary files (Rummagene). Names were converted to human gene symbols, whatever the organism studied; row order is not kept.

Column: 44321_2023_6_MOESM4_ESM.xlsx-HALLMARK_GENES_IN_DEG-HALLMARK_IL6_JAK_STAT3_SIGNALING
Genes (84): IL4R, CD36, TNFRSF1A, A2M, STAT1, IFNAR1, LEPR, STAT3, TYK2, IL17RA, EBI3, OSMR, CSF3R, CSF2RB, CD38, TNFRSF1B, PTPN2, GRB2, IL9R, IL1B, CXCL3, IL6ST, INHBE, TGFB1, SOCS1, IL10RB, IFNGR1, CRLF2, PIM1, CCR1, IL17RB, MAP3K8, STAM2, TNF, IRF9, TNFRSF21, ITGA4, DNTT, CXCL9, CXCL11, JUN, TLR2, IL18R1, CBL, IL2RG, CD9, FAS, BAK1, IRF1, IL15RA, ACVRL1, CSF1, IL1R1, IL3RA, LTB, SOCS3, CXCL13, CNTFR, MYD88, IL2RA, ACVR1B, PIK3R5, IL6, IL7, HMOX1, CXCL10, REG1A, IL12RB1, CXCL1, CD44, PF4, CSF2RA, STAT2, IFNGR2, LTBR, PTPN1, HAX1, IL13RA1, CD14, IL1R2, TNFRSF12A, PDGFC, ITGB3, PTPN11

Column: 44321_2023_6_MOESM4_ESM.xlsx-HALLMARK_GENES_IN_DEG-HALLMARK_MITOTIC_SPINDLE
Genes (197): ARFGEF1, CDC27, KIFAP3, PXN, PAFAH1B1, KIF2C, CLASP1, SASS6, WASF1, CKAP5, CCNB2, ABI1, OPHN1, FARP1, TSC1, EPB41, PALLD, NUSAP1, CCDC88A, SEPTIN9, KIF1B, KATNA1, ARHGEF7, FGD4, WASF2, RALBP1, RASA2, PDLIM5, RFC1, AURKA, SHROOM2, MID1, KIF20B, SMC1A, PPP4R2, SSH2, CDC42EP4, BRCA2, TUBGCP6, ARHGEF2, SAC3D1, SORBS2, CDC42BPA, NET1, APC, ATG4B, MYH10, TRIO, STAU1, RHOF, TUBA4A, ARHGAP10, ARHGEF12, FLNB, CDC42EP2, PKD2, RACGAP1, CLIP2, KNTC1, YWHAE, TAOK2, MYO9B, CDK5RAP2, CPAP, CNTRL, RICTOR, ESPL1, NIN, LLGL1, KATNB1, INCENP, PRC1, MAPRE1, KIF3B, ITSN1, EZR, NEK2, CDC42EP1, RANBP9, ARHGAP4, LMNB1, CEP192, CEP72, BCR, ECT2, LRPPRC, ARAP3, BCAR1, TPX2, SUN2, CD2AP, ALMS1, ARHGAP5, CLIP1, CEP57, CENPF, NUMA1, ALS2, PCGF5, NDC80, HDAC6, MYO1E, FSCN1, SMC3, RABGAP1, RAB3GAP1, RAPGEF5, MID1IP1, DLG1, FLNA, TIAM1, SMC4, PLK1, KIF23, KIF3C, DLGAP5, CEP131, MAP1S, TUBGCP2, TLK1, TBCD, NCK2, EPB41L2, BIN1, SPTAN1, KLC1, DYNC1H1, VCL, CDC42, PREX1, PLEKHG2, RHOT2, GEMIN4, DOCK2, SYNPO, BUB1, RAPGEF6, FBXO5, LATS1, ABL1, SOS1, RASA1, BCL2L11, ACTN4, TUBD1, TUBGCP3, PCNT, CSNK1D, ANLN, ROCK1, KIF5B, DYNLL2, UXT, ARHGEF3, KIF15, ARHGEF11, ARL8A, PCM1, AKAP13, CNTROB, MAP3K11, GSN, KIF11, WASL, NCK1, NF1, FGD6, CYTH2, PIF1, DOCK4, CEP250, ARHGDIA, TOP2A, SPTBN1, DST, TTK, CDK1, CAPZB, ARHGAP27, RASAL2, CTTN, ABR, ARHGAP29, MYH9, KIF22, KIF4A, CENPE, KPTN, NEDD9, NOTCH2, MARK4, ARF6, STK38L, SHROOM1, BIRC5, HOOK3, ARFIP2
